Source: Rummagene, which extracts columns of genes from supplementary tables. Genes are given as human symbols even where the study used another organism, and not in the table's order.

Genes (8): C12orf57 C2 C3 C4A C5 C6 C7 C9
Column: v1.xml-Table_2-Configuration

Paper: PMC13677670
